Gene lists read by software from the paper's tables and supplementary files (Rummagene). Names were converted to human gene symbols, whatever the organism studied; row order is not kept.

Genes (6): CD14, CD19, CD34, NT5E, PTPRC, THY1
Column: 13287_2021_2430_MOESM1_ESM.docx-1-Unnamed_0
Caption: donation [23]. The general features of umbilical cord donors are listed in supplementary table **1**  Additional file 1: Supplementary Table 1. The general features of umbilical cord donors. Supplementary Table 2. The surface markers of HUCMSCs. Supplementary Table 3. The viability and cell cycle testing results of HUCMSCs. Supplementary Table 4. Tumorigenicity of HUCMSCs. Supplementary Table 5. Chromosome karyotype analysis therapeutic efficacy next. Supplementary Table 6. Th1 and Th17 suppression, Treg promotion of PBMCs influenced by HUCMSCs strains

Paper: PMC8220795
